Gene lists read by software from the paper's tables and supplementary files (Rummagene). Names were converted to human gene symbols, whatever the organism studied; row order is not kept.

Genes (159): ACAP3, ACTC1, ADAM11, AFAP1, AGPAT2, APC, ASS1, BASP1, BBLN, BICD1, BTBD17, C11orf96, C14orf132, CACNA1A, CADM1, CASP3, CBFA2T2, CCDC88A, CCDC88B, CCER2, CD163L1, CDO1, CHST8, CIB2, CLPTM1L, CNST, CNTN2, COTL1, CPLX1, CRABP1, CRMP1, CST3, CTBP2, DCTN1, DCX, DLL3, DNAJC12, DST, DYNC1H1, DYNC1LI1, EBF1, ELAVL2, ELAVL3, ELAVL4, EMP2, ENC1, ENO3, EPB41, ETFA, FAM110A, FNDC5, GADD45A, GADD45G, GFRA1, GKAP1, GNG2, GPC2, GSE1, HES6, HMX1, HOMER3, HOXB6, HOXB8, HOXB9, HPCA, INSM1, IQSEC1, ISL1, KALRN, KCNB2, KHDRBS3, KIF5C, KLHL35, LIMD2, LOXL1, MAP1B, MAP1LC3B, MAP4K4, MAPK8IP1, MDGA1, NAV2, NDST3, NEDD1, NEFL, NEFM, NEUROD4, NKAIN4, NNAT, NPR2, NRXN1, NTRK1, OLFM1, ONECUT2, PCBP4, PDE4DIP, PHLDA1, PKDCC, PMEL, POU4F1, PPP1R14A, PPP1R14B, PPP1R17, PPP1R1A, PRDX1, PREX1, PTPRF, PTX3, RAB26, RAPGEF5, RASD1, RBFOX2, RCOR2, RGS10, RGS16, ROBO2, RTN4, RTN4RL2, S100A10, S100A11, S100A6, SCARB2, SCG3, SDCCAG8, SDK1, SEMA6A, SGCB, SH3BGRL3, SHF, SHOX2, SIX1, SLC12A2, SLC9A9, SNCG, SOX11, SPON2, SRRM4, SSBP3, SST, SSTR2, STMN1, SUSD2, SVIL, SYT1, SYT4, TAGLN3, TCF15, THSD7A, TLX2, TLX3, TMEM132A, TMSB4X, TTLL7, TUBA1A, USP18, WFIKKN1, ZBTB20, ZNF385A, ZNF385C, ZNHIT3
Column: 12967_2026_8296_MOESM7_ESM.xlsx-Sheet1-Unnamed_6

Paper: PMC13359825
